Source: Rummagene, which extracts columns of genes from supplementary tables. Genes are given as human symbols even where the study used another organism, and not in the table's order.

Genes (23): EDN1, TRIM25, GPR75, ADCY5, GNG2, TNFRSF1A, GRINA, GNG5, TRIM26, IFNG, PML, CSNK1E, P2RY1, P2RX4, ADRB1, NFKB1, RGS16, ANPEP, GPR37L1, GPR132, LIF, GPR137B, FOSL1
Column: ACR2-1-603.nxml--Gene_Symbol
Caption: perception pathway were exclusively modulated in the group of patients with only GFs. Table **2**  Overexpressed genes in patients with glandular features and widespread pain, which are members of the “sensory perception” gene set, according to the Gene Ontology definition (GO: 0007600)IFNGTRIM26TRIM25EDN1PMLANPEPTNFRSF1AP2RY1P2RX4ADRB1GPR75GPR132GPR137BGPR37L1ADCY5GNG5RGS16GNG2LIFNFKB1FOSL1CSNK1EGRINA

Paper: PMC6917337
